Paper: PMC5887227 (part 2 of 2)
Gene lists read by software from the paper's tables and supplementary files (Rummagene). Names were converted to human gene symbols, whatever the organism studied; row order is not kept.

Column: 13059_2018_1426_MOESM8_ESM.xlsx-Sheet1-liver_cell
Caption: b Heatmaps show TFs expression dynamics during differentiation. Genes are listed in Additional file **8**  Table S7. List of genes used in Fig. 5b for heatmaps. (XLSX 43 kb)
Genes (61): ARID5A BHLHE41 BMAL2 E2F1 ETV1 ETV4 ETV6 FEZF1 GLI2 HES6 HEY2 HIF3A IRX2 KAT7 LHX4 MEIS3 MXD3 NFIB OTX2 PARP1 PRDM14 RELB RORB SIX4 SOX2 SOX3 THAP11 TOX ZFHX2 ZFP69B ZIC2 ZIC5 ZNF107 ZNF143 ZNF202 ZNF215 ZNF232 ZNF256 ZNF398 ZNF473 ZNF483 ZNF485 ZNF486 ZNF496 ZNF57 ZNF574 ZNF589 ZNF613 ZNF616 ZNF619 ZNF675 ZNF691 ZNF692 ZNF695 ZNF732 ZNF74 ZNF770 ZNF835 ZNF878 ZSCAN10 ZSCAN2

Column: 13059_2018_1426_MOESM8_ESM.xlsx-Sheet1-Unnamed_10
Caption: b Heatmaps show TFs expression dynamics during differentiation. Genes are listed in Additional file **8**  Table S7. List of genes used in Fig. 5b for heatmaps. (XLSX 43 kb)
Genes (121): AFF4 ALX1 ALX4 BCL6 BNC1 BNC2 CARF CREB3L1 CREB3L3 EBF3 EGR2 EGR3 ELK3 EOMES ESR2 ESRRG ETV3 FOXP2 GATAD2B GLIS3 GON4L GTF2IRD1 HBP1 HLX HMBOX1 HMGXB3 HOXA13 IRF6 KLF11 KLF12 KLF13 KLF15 KLF4 MAF MECP2 MLLT10 MLXIPL MXI1 MYCN MYT1 NFATC1 NFATC3 NFE2 NFKB1 NFX1 NR2C2 OSR1 OVOL2 RFX2 RLF SETDB2 SMAD9 SOX7 STAT6 TCF21 THAP6 TSHZ1 TSHZ3 TULP3 VENTX ZBED6 ZBTB11 ZBTB41 ZBTB42 ZEB1 ZFP90 ZHX3 ZNF10 ZNF133 ZNF141 ZNF154 ZNF182 ZNF189 ZNF211 ZNF226 ZNF234 ZNF254 ZNF283 ZNF331 ZNF335 ZNF33B ZNF35 ZNF354B ZNF407 ZNF415 ZNF417 ZNF430 ZNF441 ZNF442 ZNF443 ZNF449 ZNF470 ZNF48 ZNF500 ZNF517 ZNF528 ZNF549 ZNF550 ZNF552 ZNF565 ZNF597 ZNF600 ZNF610 ZNF621 ZNF626 ZNF641 ZNF682 ZNF697 ZNF7 ZNF70 ZNF701 ZNF75A ZNF780A ZNF785 ZNF790 ZNF792 ZNF799 ZNF800 ZNF808 ZNF84 ZNF845

Column: 13059_2018_1426_MOESM8_ESM.xlsx-Sheet1-Unnamed_11
Caption: b Heatmaps show TFs expression dynamics during differentiation. Genes are listed in Additional file **8**  Table S7. List of genes used in Fig. 5b for heatmaps. (XLSX 43 kb)
Genes (281): ADNP ARID2 ARID4A ARID5B ASH1L ATOH8 BAZ2A BAZ2B CBFB CDX1 CDX2 CERS6 CREBZF DACH2 DLX5 DMTF1 EBF1 EGR1 ELF1 ELF2 EMX2 EPAS1 ETS1 ETS2 EVX1 FLI1 FOS FOSB FOXA1 FOXA2 FOXA3 FOXC1 FOXF2 FOXJ2 FOXK2 FOXO3 FOXP1 FOXQ1 GATA2 GATA3 GATA4 GLI3 GMEB2 GRHL1 GRHL3 HAND1 HAND2 HDX HES1 HEY1 HHEX HMGXB4 HNF4A HOXA1 HOXA3 HOXA5 HOXB1 HOXB3 HOXB5 HSF2 ID1 ID2 ID4 IKZF2 IRF1 IRX1 IRX3 IRX5 ISL1 JUN KDM5A KDM5B KLF1 KLF2 KLF5 KLF6 KLF8 LHX5 LHX9 MECOM MEF2C MEIS1 MEIS2 MGA MIER3 MITF MIXL1 MLXIP MNT MSX1 MTF1 MXD1 MYRF MZF1 NFATC4 NFIL3 NFIX NFXL1 NFYA NR2C1 NR2F1 NR3C1 NR4A2 NRF1 PAX3 PAXBP1 PEG3 PLAG1 PLAGL1 PPARA PRDM1 PRDM6 PROX1 PRRX1 PURA RARB RBAK RCOR1 RCOR3 REL RELA REST RFX3 RORA RXRA SALL1 SALL4 SATB2 SIM2 SMAD1 SMAD2 SMAD6 SMARCC2 SOX12 SOX17 SOX4 SOX5 SP1 SP5 SP8 STAT2 TAL2 TBX3 TBX4 TCF12 TCF4 TCF7 TEAD1 TEAD3 TERF2 TFAP2A TFAP2B TFAP2C TFCP2L1 TGIF2 THRA TRPS1 TSC22D2 ZBED3 ZBTB1 ZBTB16 ZBTB17 ZBTB20 ZBTB21 ZBTB24 ZBTB25 ZBTB37 ZBTB4 ZBTB40 ZBTB43 ZBTB8A ZEB2 ZFHX3 ZFP14 ZFP30 ZFP41 ZFP62 ZFP91 ZFX ZHX1 ZKSCAN1 ZKSCAN2 ZKSCAN8 ZMIZ2 ZNF100 ZNF112 ZNF117 ZNF12 ZNF124 ZNF135 ZNF136 ZNF16 ZNF160 ZNF180 ZNF181 ZNF197 ZNF20 ZNF200 ZNF212 ZNF224 ZNF225 ZNF227 ZNF230 ZNF233 ZNF236 ZNF26 ZNF263 ZNF264 ZNF266 ZNF276 ZNF28 ZNF282 ZNF292 ZNF320 ZNF324 ZNF333 ZNF334 ZNF343 ZNF354A ZNF362 ZNF37A ZNF383 ZNF408 ZNF416 ZNF419 ZNF420 ZNF429 ZNF431 ZNF44 ZNF440 ZNF445 ZNF471 ZNF484 ZNF497 ZNF506 ZNF521 ZNF529 ZNF532 ZNF536 ZNF554 ZNF555 ZNF557 ZNF558 ZNF567 ZNF583 ZNF585A ZNF587 ZNF596 ZNF611 ZNF629 ZNF654 ZNF655 ZNF664 ZNF667 ZNF681 ZNF737 ZNF740 ZNF746 ZNF75D ZNF76 ZNF764 ZNF768 ZNF773 ZNF778 ZNF780B ZNF782 ZNF783 ZNF784 ZNF789 ZNF793 ZNF813 ZNF829 ZNF836 ZNF841 ZNF850 ZSCAN16 ZSCAN29 ZSCAN30 ZSCAN9 ZXDA ZXDC

Column: 13059_2018_1426_MOESM8_ESM.xlsx-Sheet1-epithelial_cell
Caption: b Heatmaps show TFs expression dynamics during differentiation. Genes are listed in Additional file **8**  Table S7. List of genes used in Fig. 5b for heatmaps. (XLSX 43 kb)
Genes (43): ATF1 BCL11A ETV1 ETV4 FEZF1 HES6 HINFP HMG20A LHX9 NR6A1 OTX2 RELB RORB SNAPC4 SOX2 TOX ZFHX2 ZNF101 ZNF114 ZNF169 ZNF202 ZNF215 ZNF232 ZNF274 ZNF30 ZNF317 ZNF398 ZNF483 ZNF496 ZNF512B ZNF528 ZNF57 ZNF576 ZNF589 ZNF616 ZNF620 ZNF672 ZNF691 ZNF747 ZNF786 ZNF81 ZSCAN10 ZSCAN2

Column: 13059_2018_1426_MOESM8_ESM.xlsx-Sheet1-Unnamed_13
Caption: b Heatmaps show TFs expression dynamics during differentiation. Genes are listed in Additional file **8**  Table S7. List of genes used in Fig. 5b for heatmaps. (XLSX 43 kb)
Genes (199): ALX4 ARID2 BACH2 BAZ2A BNC1 BNC2 CBFB CREB3L1 CREB3L3 CREB5 CREBZF DACH2 DLX5 DMTF1 EGR1 EGR2 ELF1 ELK3 ELK4 EMX2 EOMES EPAS1 ETS2 FOS FOSB FOXA1 FOXA2 FOXF2 FOXP1 GATA2 GATA3 GATA4 GRHL1 HAND1 HAND2 HDX HES1 HEY2 HHEX HLX HMBOX1 HMGXB4 HOXA11 HOXA13 HOXB5 ID1 ID2 ID4 IRF1 IRX1 IRX3 IRX6 JUN KDM5A KDM5B KLF4 KLF6 LHX5 MEF2A MEF2C MEIS1 MEIS2 MGA MITF MLLT10 MLXIP MNT MSX1 MTF1 MXD1 MYRF MZF1 NFIL3 NFYA NR2C2 NR3C1 NRF1 PEG3 PLAGL1 PPARA PRDM1 PRDM6 PROX1 PRRX1 PURA RARB RCOR1 RCOR3 REST RLF RXRA SMAD6 SMAD9 SOX12 SOX17 SOX4 SOX5 SOX9 SP8 STAT2 TBX3 TBX4 TBX6 TCF19 TCF21 TCF4 TCF7 TEAD1 TFAP2C TFCP2L1 THAP5 THRA TOX2 TRPS1 TSC22D2 TSHZ1 TSHZ3 USF3 VENTX ZBED6 ZBTB1 ZBTB16 ZBTB20 ZBTB24 ZBTB37 ZBTB4 ZBTB43 ZBTB48 ZBTB8A ZEB1 ZFHX3 ZFHX4 ZFP30 ZFP62 ZFP69 ZFP90 ZKSCAN1 ZNF100 ZNF12 ZNF124 ZNF160 ZNF181 ZNF182 ZNF189 ZNF197 ZNF211 ZNF227 ZNF254 ZNF263 ZNF292 ZNF324 ZNF331 ZNF362 ZNF382 ZNF391 ZNF419 ZNF430 ZNF442 ZNF444 ZNF470 ZNF486 ZNF497 ZNF500 ZNF521 ZNF529 ZNF554 ZNF555 ZNF557 ZNF565 ZNF569 ZNF583 ZNF596 ZNF600 ZNF611 ZNF626 ZNF641 ZNF654 ZNF655 ZNF678 ZNF681 ZNF701 ZNF737 ZNF740 ZNF75D ZNF764 ZNF773 ZNF782 ZNF808 ZNF813 ZNF829 ZNF836 ZNF84 ZNF841 ZNF844 ZNF850 ZSCAN20 ZSCAN30 ZSCAN9 ZXDA

Column: 13059_2018_1426_MOESM8_ESM.xlsx-Sheet1-Unnamed_14
Caption: b Heatmaps show TFs expression dynamics during differentiation. Genes are listed in Additional file **8**  Table S7. List of genes used in Fig. 5b for heatmaps. (XLSX 43 kb)
Genes (110): ADNP AFF4 ARID5B ASH1L ATOH8 BAZ2B CASZ1 CDC5L CDX1 CDX2 CERS6 E2F8 EBF1 ELF2 ELF3 ETV5 EVX1 FLI1 FOXA3 FOXC1 FOXJ2 FOXO1 FOXO3 GLI2 GLI3 GRHL3 HEY1 HMGB2 HNF4A HOXA1 HOXA3 HOXB1 HOXB3 IKZF2 IRX5 KLF10 KLF5 KLF8 MECOM MIER3 MIXL1 MXI1 NFIX NR2C1 NR2F1 PAX3 PAX6 PAXBP1 PBX3 PKNOX2 PLAG1 SALL1 SALL3 SALL4 SATB2 SIM2 SMAD2 SOX11 SP1 SP5 TBXT TEAD3 TERF2 TFAP2A TGIF2 TP53 ZBED3 ZBTB21 ZBTB38 ZEB2 ZFP14 ZFP37 ZFX ZKSCAN2 ZKSCAN8 ZNF117 ZNF136 ZNF233 ZNF266 ZNF276 ZNF282 ZNF320 ZNF334 ZNF343 ZNF354A ZNF383 ZNF408 ZNF429 ZNF431 ZNF44 ZNF445 ZNF471 ZNF502 ZNF514 ZNF532 ZNF544 ZNF558 ZNF566 ZNF567 ZNF595 ZNF606 ZNF623 ZNF629 ZNF664 ZNF699 ZNF746 ZNF749 ZNF76 ZNF778 ZNF92

Column: 13059_2018_1426_MOESM8_ESM.xlsx-Sheet1-neural_cell
Caption: b Heatmaps show TFs expression dynamics during differentiation. Genes are listed in Additional file **8**  Table S7. List of genes used in Fig. 5b for heatmaps. (XLSX 43 kb)
Genes (36): ARID5A ATF7 BCL11A BHLHE41 CDX4 CREB3L1 ETV4 HEY2 KLF1 MLX NFIB NR1H3 OVOL2 PRDM14 RELB SP140L THAP11 THAP8 TOX ZNF114 ZNF232 ZNF239 ZNF398 ZNF483 ZNF485 ZNF490 ZNF525 ZNF574 ZNF576 ZNF599 ZNF674 ZNF691 ZNF799 ZNF81 ZSCAN10 ZSCAN2

Column: 13059_2018_1426_MOESM8_ESM.xlsx-Sheet1-Unnamed_16
Caption: b Heatmaps show TFs expression dynamics during differentiation. Genes are listed in Additional file **8**  Table S7. List of genes used in Fig. 5b for heatmaps. (XLSX 43 kb)
Genes (392): ADNP AEBP2 AFF4 ARID2 ARID4A ARID5B ARX ASH1L BACH2 BAZ2A BAZ2B BCL6 BNC1 CARF CASZ1 CBFB CDC5L CDIP1 CERS6 CREB5 CREBZF DACH2 DEAF1 DLX5 DMBX1 DMTF1 E2F7 E4F1 EBF1 EBF3 EGR1 EGR2 EGR3 ELF1 ELF2 ELK3 ELK4 EMX2 EOMES ESR2 ESRRG ETS1 ETS2 ETV1 ETV3 EVX1 FEZF2 FOS FOSB FOXC1 FOXC2 FOXK2 FOXO3 FOXP1 FOXP2 GABPA GATA3 GATAD2B GBX2 GCFC2 GLI2 GLI3 GLIS3 GMEB2 GON4L GRHL3 HBP1 HES1 HMBOX1 HMG20A HMGB2 HMGXB3 HMGXB4 HOMEZ HOXA1 HOXA2 HOXA3 HOXB1 HSF2 ID1 ID2 ID4 IKZF2 IKZF4 IRX1 IRX2 IRX3 IRX5 JUN KDM5A KDM5B KDM5C KLF11 KLF12 KLF13 KLF2 KLF3 KLF4 KLF6 KLF8 L3MBTL1 LHX2 LHX5 LHX9 LIN28B LMX1A MAFB MBD1 MECOM MECP2 MEF2C MEF2D MEIS1 MEIS2 MGA MIER3 MNT MSX1 MTA1 MTF1 MXD1 MXD3 MXI1 MYBL1 MYCN MYEF2 MZF1 NFATC1 NFATC3 NFATC4 NFX1 NFYA NHLH1 NKRF NR1D2 NR2C1 NR2C2 NR2F1 NR6A1 OLIG3 OTX1 OTX2 PARP1 PAX3 PAX6 PAX7 PAXBP1 PBX3 PEG3 PLAG1 PLAGL1 POU3F2 POU4F1 POU5F2 PPARA PRDM1 PRDM10 PROX1 PRRX1 PURA RARB RAX RBAK RCOR1 RCOR3 REL REST RFX2 RFX3 RFX4 RFX5 RFX7 RLF SALL4 SATB1 SATB2 SETDB2 SIX3 SIX4 SMAD2 SMAD6 SMARCC2 SOX1 SOX11 SOX12 SOX13 SOX2 SOX21 SOX3 SOX4 SOX5 SOX7 SOX9 SP1 SP2 SP4 SP5 SP6 SP8 STAT5B STAT6 TADA2B TAL2 TCF12 TCF4 TCF7 TCFL5 TEAD1 TEAD3 TERF2 TFAP2A TFAP2B TFAP2C THAP6 TOX3 TP53 TRERF1 TSC22D2 TSHZ1 TSHZ2 TSHZ3 USF3 ZBED3 ZBTB11 ZBTB16 ZBTB17 ZBTB2 ZBTB20 ZBTB21 ZBTB25 ZBTB26 ZBTB37 ZBTB4 ZBTB40 ZBTB6 ZBTB8A ZEB1 ZEB2 ZFHX3 ZFHX4 ZFP30 ZFP41 ZFP69 ZFP90 ZFP91 ZFX ZHX1 ZHX3 ZIC1 ZIC2 ZIC3 ZIC5 ZKSCAN1 ZKSCAN8 ZMIZ2 ZNF100 ZNF112 ZNF117 ZNF12 ZNF124 ZNF132 ZNF133 ZNF135 ZNF136 ZNF140 ZNF142 ZNF154 ZNF16 ZNF175 ZNF180 ZNF181 ZNF182 ZNF184 ZNF189 ZNF200 ZNF211 ZNF212 ZNF215 ZNF226 ZNF233 ZNF234 ZNF248 ZNF251 ZNF254 ZNF26 ZNF274 ZNF276 ZNF292 ZNF30 ZNF300 ZNF322 ZNF331 ZNF335 ZNF362 ZNF367 ZNF37A ZNF383 ZNF407 ZNF417 ZNF425 ZNF426 ZNF43 ZNF430 ZNF431 ZNF433 ZNF439 ZNF441 ZNF444 ZNF454 ZNF460 ZNF470 ZNF473 ZNF48 ZNF493 ZNF496 ZNF506 ZNF507 ZNF517 ZNF521 ZNF528 ZNF529 ZNF544 ZNF546 ZNF549 ZNF551 ZNF557 ZNF559 ZNF566 ZNF570 ZNF573 ZNF577 ZNF583 ZNF587B ZNF594 ZNF596 ZNF606 ZNF610 ZNF611 ZNF615 ZNF619 ZNF621 ZNF629 ZNF660 ZNF664 ZNF678 ZNF681 ZNF69 ZNF692 ZNF70 ZNF700 ZNF701 ZNF708 ZNF71 ZNF710 ZNF713 ZNF730 ZNF737 ZNF740 ZNF75A ZNF76 ZNF764 ZNF77 ZNF772 ZNF776 ZNF778 ZNF780A ZNF780B ZNF782 ZNF783 ZNF789 ZNF790 ZNF792 ZNF793 ZNF800 ZNF808 ZNF813 ZNF84 ZNF845 ZNF85 ZNF850 ZNF875 ZNF879 ZSCAN12 ZSCAN20 ZSCAN21 ZSCAN23 ZSCAN25 ZSCAN29 ZSCAN31 ZSCAN5A ZXDB ZXDC

Column: 13059_2018_1426_MOESM8_ESM.xlsx-Sheet1-Unnamed_17
Caption: b Heatmaps show TFs expression dynamics during differentiation. Genes are listed in Additional file **8**  Table S7. List of genes used in Fig. 5b for heatmaps. (XLSX 43 kb)
Genes (147): ARNT ATOH8 CDX1 CDX2 DMRTA1 E2F2 E2F5 E2F8 EPAS1 FOXA1 FOXA2 FOXB1 FOXF2 FOXJ2 FOXQ1 GATA2 GATA4 GMEB1 GRHL1 GZF1 HAND1 HAND2 HEY1 HNF4A HOXB3 HOXB5 KLF15 MAF MEIS3 MESP1 MITF MIXL1 MLLT10 MLXIP MYRF MYT1 NFATC2 NFIL3 PIAS3 PKNOX2 PRDM15 PRDM16 PRDM5 PRDM6 RXRA SALL1 SALL3 SETDB1 SIM2 SMAD1 SMAD9 STAT2 TBX3 TBX4 TBXT TEF TGIF2 THAP5 THRA TOX2 TRPS1 TULP3 ZBED6 ZBTB1 ZBTB24 ZBTB38 ZBTB41 ZBTB43 ZBTB8B ZFP1 ZFP14 ZFP28 ZFP37 ZFP62 ZKSCAN2 ZKSCAN7 ZNF141 ZNF160 ZNF169 ZNF17 ZNF197 ZNF20 ZNF221 ZNF224 ZNF227 ZNF236 ZNF25 ZNF263 ZNF264 ZNF266 ZNF282 ZNF319 ZNF320 ZNF324 ZNF334 ZNF33A ZNF33B ZNF343 ZNF350 ZNF354A ZNF354C ZNF391 ZNF397 ZNF404 ZNF408 ZNF41 ZNF419 ZNF429 ZNF44 ZNF440 ZNF445 ZNF471 ZNF484 ZNF497 ZNF500 ZNF502 ZNF510 ZNF514 ZNF532 ZNF552 ZNF555 ZNF558 ZNF562 ZNF569 ZNF584 ZNF585A ZNF587 ZNF600 ZNF623 ZNF626 ZNF630 ZNF654 ZNF655 ZNF667 ZNF680 ZNF682 ZNF699 ZNF75D ZNF773 ZNF784 ZNF786 ZNF829 ZNF844 ZNF92 ZSCAN18 ZSCAN30 ZSCAN9

Column: 13059_2018_1426_MOESM5_ESM.xlsx-Sheet1-gene
Caption: each sub-cluster are shown. Differential genes of each sub-cluster are listed in Additional file **5**  Table S4. List of genes used in Fig. 3a and c for heatmap. (XLSX 99 kb)
Genes (1234): AAK1 ABCC5 ABCG2 ABRACL ACADVL ACSL3 ACTC1 ACVR1 ADAM10 ADAM19 ADAMTS18 ADAMTS19 ADAMTS6 ADAMTS9 ADHFE1 ADNP2 AFF1 AFF4 AGTRAP AHNAK AJUBA AKAP10 AKAP12 AKAP9 AKR1B1 ALDH2 ALDH7A1 ALG3 AMMECR1 AMOT AMZ2 ANAPC13 ANAPC7 ANK2 ANKH ANKRD12 ANKRD6 ANKS1A ANP32B ANXA1 ANXA3 ANXA4 AP1M1 AP2M1 AP3D1 AP3S1 AP5M1 APC APOA1 APOB APP ARF1 ARF4 ARFGAP1 ARHGAP10 ARHGAP24 ARHGAP29 ARHGEF12 ARHGEF7 ARK2C ARL2 ARL4A ARL4C ARL6IP1 ARL6IP5 ARLN ARSD ART5 ASH2L ATG13 ATIC ATOX1 ATP1A1 ATP5F1C ATP5MC2 ATP6AP2 ATP6V0B ATP6V0E1 ATP6V1A ATP6V1B2 ATP6V1F ATP6V1G1 ATRAID ATXN2 AXL B3GAT3 BABAM1 BACH1 BAD BAG2 BAIAP2L1 BASP1 BAZ1A BAZ2B BBX BCAP31 BCAT1 BCKDHB BCKDK BDNF BICD2 BLM BMP1 BMPER BMPR2 BNIP3 BNIP3L BOC BOD1 BPTF BRCA2 BRI3 BRK1 BTG1 BTG2 BTG3 BUB3 C1orf21 C6orf141 CA5B CAB39 CADM1 CADPS CAND1 CAPN2 CAPZB CAVIN1 CBFA2T2 CBLB CCAR2 CCBE1 CCDC120 CCDC136 CCDC167 CCDC186 CCDC6 CCDC80 CCDC88A CCKBR CCN1 CCNB1 CCND1 CCND2 CCNL1 CCT5 CD200 CD2AP CD44 CD46 CD47 CD58 CD9 CD99 CDC123 CDC42 CDC42BPA CDC5L CDH1 CDH11 CDH2 CDH3 CDH4 CDH6 CDIN1 CDK1 CDK12 CDK6 CDKN3 CDON CDT1 CELF2 CEMIP2 CENPV CEP350 CERKL CFL2 CGN CHLSN CHM CHN1 CHST15 CHST3 CHSY1 CIAPIN1 CIB1 CKB CKS1B CLASP2 CLDN4 CLDN6 CLDND1 CLGN CLIP1 CLIP3 CLPP CLSTN2 CLU CMTM7 CMTR2 CNKSR3 CNN3 CNOT6L CNP CNPY3 CNTN2 CNTN4 CNTNAP2 CNTRL COA3 COL11A2 COL12A1 COL18A1 COL1A1 COL1A2 COL23A1 COL4A5 COL4A6 COL5A2 COL9A3 COLEC12 COMMD1 COMMD7 COMMD9 COPE COPRS COPS4 COPS6 COPS8 COPZ1 CORO2A CPE CPNE1 CPNE3 CRBN CREB3 CREB3L2 CREBRF CREG1 CRLS1 CRTC3 CRYAB CSNK1A1 CSNK2A2 CSRNP2 CSRP2 CST3 CSTB CSTPP1 CTCF CTNNA1 CTNND1 CTNND2 CTPS1 CTSB CTSV CUEDC2 CXADR CXCL12 CYB5A CYC1 CYP26A1 CYP2S1 DAAM1 DAB2 DACT1 DAD1 DAG1 DAPK1 DAZAP2 DBI DCN DCTN2 DCTN3 DCUN1D4 DDOST DDX21 DDX3X DDX46 DDX52 DEF8 DENND1B DERL2 DGUOK DHCR24 DHX15 DHX36 DHX57 DIAPH2 DIO3 DIP2C DKK1 DLC1 DLG2 DLGAP4 DLK1 DLX5 DMAC1 DMD DMRTA1 DNAJA2 DNAJC1 DNAJC21 DNALI1 DNMBP DNMT1 DNPH1 DOP1B DPM2 DPYSL4 DRAXIN DRD2 DSP DST DTX4 DTYMK DYNLL2 DYNLRB1 DYNLT1 DYRK2 DZIP3 EAPP EBF1 EBP ECH1 ECHS1 ECI2 EDIL3 EDNRA EFNA1 EFNA5 EFNB1 EFNB2 EGR1 EGR3 EIF3B EIF4EBP1 EIF4G1 ELAPOR2 ELF2 ELMOD1 ELOC EMC7 EMP1 EMP2 EMX2 ENC1 ENO2 ENOSF1 ENPP1 ENTPD4 EPAS1 EPB41L3 EPB41L5 EPCAM EPHA4 EPHA7 EPRS1 EPS15 ERBB3 ERBIN ERCC1 ERCC5 ERG28 ERLIN1 ERMP1 ERP27 ERRFI1 ESD ESRP1 ETFB ETS1 ETV1 EXPH5 EXT1 EZR F11R FAM107B FAM120A FAM124A FAM162A FAM184A FAM32A FAM76A FAT1 FAT3 FBN1 FBN2 FBXO25 FDFT1 FEZF1 FGFBP1 FGFBP3 FGFR1 FGFR1OP2 FGFR2 FIBP FIGN FILIP1 FKBP1A FKBP1C FLNB FLRT3 FMR1 FNDC3B FOS FOXO3 FRAS1 FREM2 FRMD6 FRZB FUBP1 FUT8 FZD10 FZD5 FZD7 GABARAPL2 GABRP GALNT1 GALT GAMT GAP43 GAPDH GAS1 GATA3 GATA5 GATA6 GATAD2B GCNT2 GDF6 GEN1 GFRA1 GFUS GINS2 GLB1 GLCE GLI3 GLIPR2 GLS GLUL GM2A GNAI2 GNB1 GNB2 GNG11 GNG5 GNPDA1 GOLGA4 GOLGA8B GOLGB1 GPATCH2L GPC3 GPC4 GPC6 GPM6B GPR107 GRAMD1B GRB10 GRHL1 GRK3 GSDME GSE1 GSK3B GSTK1 GTF2A2 GUK1 H1-3 H1-4 H2AC25 H4C3 HAX1 HDAC2 HDDC2 HECTD1 HELLS HELQ HEPH HERC1 HERPUD1 HEY1 HIC2 HIGD1A HIGD2A HIPK1 HIPK3 HIVEP1 HJURP HLA-C HLA-DRB1 HLA-DRB5 HMBS HMCN1 HMGN3 HMGN5 HNRNPAB HNRNPF HOOK2 HOXA5 HOXB1 HS3ST1 HSPA4 HSPH1 HTATSF1 HTRA1 ID1 ID2 ID4 IDH3G IFITM1 IFITM2 IFT172 IFT22 IGDCC3 IGF2 IGF2BP2 IGFBP3 IGFBP5 IGFBP7 ILDR2 INHBA INTU IPO7 IQGAP1 IRF2BPL IRX2 ISCA2 ISL1 ITGA4 ITGA6 ITGA8 ITGA9 ITGAV ITGB1BP1 ITM2B ITPRID2 IWS1 JAG1 JAK1 JKAMP JTB JUN JUP KALRN KANK1 KARS1 KCMF1 KCNK10 KCNMA1 KDM5B KIAA1217 KIF11 KIF13A KIF14 KIFAP3 KLF4 KLF6 KLF9 KLHL24 KMT2C KPNA2 KRABD5 KRAS KRT18 KRT7 L1TD1 LAMB1 LAMP1 LAMP2 LAMTOR1 LAMTOR5 LAPTM4A LARGE1 LCMT1 LCP1 LDHA LDOC1 LEF1 LGALS1 LGALS3 LGI1 LGR5 LHX2 LHX5 LIG3 LIMA1 LIMK2 LIPG LIX1 LMAN1 LMNA LMO3 LMO4 LRP1 LRP2 LRPPRC LRRC8B LRRN1 LSAMP LSM14B LTBP1 LUM LYPD6 LYPD6B LYPLAL1 MACF1 MAF MAGED1 MAGI3 MANBA MANF MAP2 MAP3K9 MAP4K4 MAPK10 MBD5 MBNL1 MBNL2 MBTPS1 MCOLN3 MEA1 MED24 MED6 MEF2C MEIS2 MET METTL14 MEX3C MGAT5 MGST3 MIMS2 MIS18A MLF2 MLLT11 MMD MMP16 MN1 MOB3B MPC2 MPST MPV17 MRPL37 MRPL40 MRPL57 MSI2 MSMO1 MSN MSRB1 MSX1 MSX2 MT-ND4L MT1E MT1F MT1X MT2A MTCH2 MTDH MTFR1L MTR MTSS1 MXD4 MXI1 MXRA5 MXRA8 MYCN MYL7 MYL9 MYO10 MYO5A MYO5B MYOCD NAA15 NAA20 NAB1 NAV1 NAV3 NAXE NBDY NCAM1 NCK2 NDST1 NDUFA12 NDUFAF3 NDUFB4 NDUFB6 NDUFS8 NDUFV3 NEDD4 NEDD9 NELL2 NEO1 NFIB NFIX NGFR NHERF1 NHLRC3 NICOL1 NID1 NIN NINJ1 NKD1 NME3 NME4 NMNAT2 NMT1 NNAT NOP10 NOS2 NOVA1 NPC2 NPHP3 NPR3 NPTN NQO2 NR2F1 NR2F2 NR4A2 NRBP1 NRG1 NRIP1 NRIP3 NRK NRM NRP2 NRXN3 NTS NUBP2 NUDT4 NUDT5 NUP210 NUP58 NUSAP1 NUTF2 OBSCN OBSL1 ODAM OFD1 OLFML3 OLIG3 OPTN OSBPL9 OST4 OTUB1 OTX1 OTX2 OXSR1 P3H2 PAFAH1B1 PAFAH1B2 PAIP2 PALLD PAMR1 PAQR8 PARP6 PATJ PAX3 PAX6 PBK PBRM1 PBX1 PBX3 PCDH10 PCDH11X PCDH19 PCDH8 PCSK5 PDCD10 PDCD6 PDCL PDGFRA PDHB PDLIM1 PDLIM4 PDPN PEG10 PEG3 PEMT PEPD PEX11B PFDN1 PGK1 PGM2L1 PHF10 PHGDH PHLDB2 PHPT1 PICALM PIEZO2 PIK3R1 PIN1 PITX2 PKIG PLA2G2A PLAA PLAG1 PLAGL1 PLCB4 PLCH1 PLEKHA5 PLK2 PLP1 PLPP3 PLXNA2 PLXNA3 PMEL PMEPA1 PODXL POLD2 POLR2C POLR2E POLR2J POLR3G POSTN PPIC PPM1F PPP1R11 PPP1R9A PPP2R2A PPP3CA PPP3R1 PPP4R2 PRC1 PRDX3 PRELP PRKAA2 PRKAB2 PRKCB PRKX PRPF38B PRR13 PRRX1 PRSS12 PRSS23 PSENEN PSMA5 PSMB2 PSMD10 PSME4 PSMG4 PTCH1 PTEN PTGFRN PTP4A2 PTPN14 PTPRA PTPRF PTPRZ1 PTTG1 PUM3 PURA PURB PYGL QSER1 R3HDM1 RAB10 RAB11B RAB11FIP1 RAB14 RAB18 RAB25 RAB2A RAB34 RAB3B RABAC1 RABGAP1 RAD23B RALA RAP1A RAP1B RAP2C RARRES2 RASA1 RASSF7 RAX RBM47 RBPMS2 RC3H2 RCC1 RDH11 RELN RESF1 REV3L REXO2 RFX3 RFX4 RGL2 RGS4 RHBDF1 RHOC RHOU RIMS2 RND3 RNF114 RNF141 RNF43 RNF44 RNPC3 RNPEP RNPS1 ROBO1 ROCK2 ROR1 ROR2 RPL10L RPL22L1 RPL30 RPUSD3 RRAGA RSPO2 RSPO3 RTL8A RTL8C RUNX2 RYK S100A11 S100A6 SALL4 SAMD4A SAP18 SAT1 SATB1 SCAF8 SCAMP2 SCAMP3 SCRG1 SCRN1 SCUBE1 SCUBE3 SCYL1 SCYL2 SDC4 SDCBP SDHB SEC11C SEC13 SEC16A SEC23A SEC61B SEC61G SEC63 SEMA3A SEMA3C SEMA3D SEMA5B SEMA6A SEPTIN11 SERINC5 SERPINB6 SERPINE2 SERPINF1 SERPING1 SESN3 SFRP1 SFRP2 SGK1 SH2D4A SH3BGRL3 SH3GLB2 SH3YL1 SHARPIN SHC2 SHISA2 SHISA5 SIDT2 SIGIRR SINHCAF SIRT2 SIX3 SKAP2 SLAIN2 SLC15A1 SLC1A3 SLC20A1 SLC25A1 SLC25A11 SLC25A17 SLC25A37 SLC25A4 SLC25A5 SLC2A1 SLC2A3 SLC35F2 SLC38A1 SLC39A10 SLC39A2 SLC3A2 SLC40A1 SLC4A7 SLC60A2 SLC7A11 SLC8A1 SLCO2A1 SLF1 SLMAP SLN SMAGP SMARCA2 SMARCA5 SMARCD3 SMC6 SMTNL2 SNAI2 SNRPB SNX13 SNX2 SNX3 SOCS6 SOS1 SOX11 SOX5 SOX9 SP5 SP6 SPATS2L SPCS1 SPINT2 SPOPL SPTBN1 SQLE SRA1 SRGAP3 SRI SRM SRP9 SRPK2 SRPRA SRSF2 SRSF6 SSBP2 SSX2IP STAG1 STAP2 STK26 STK33 STOM STOML2 STON1 STOX1 STRA6 STRN STT3B STX18 STX3 SUCO SULF1 SYNCRIP SYNGR1 SYTL5 TAB2 TAB3 TAC3 TACC1 TAF10 TAF9 TAF9B TANC2 TARDBP TAX1BP1 TBC1D1 TBC1D16 TBCB TBPL1 TCAF1 TCF7L2 TDRP TEAD1 TENM3 TES TEX261 TFAP2A TFAP2B TFAP2C TFPI TGFBI THBS1 THBS3 THYN1 TIA1 TIMM10 TIMM17B TIMM23 TIMM50 TIMP1 TIMP3 TK1 TLE1 TLE4 TLN2 TM4SF1 TMCC1 TMCC3 TMEM106B TMEM132C TMEM147 TMEM14B TMEM14C TMEM158 TMEM164 TMEM216 TMEM219 TMEM230 TMEM37 TMEM39A TMEM45A TMEM54 TMEM59 TMEM88 TMEM92 TMEM98 TMTC1 TMTC2 TNFRSF19 TNNT1 TNPO2 TNRC6A TNS3 TOMM34 TOMM70 TOP2A TOX3 TP53BP2 TPBG TPD52 TPGS2 TPM1 TRAM1 TRAPPC4 TRIB2 TRIL TRIM2 TRIM27 TRIM55 TRIM59 TRIM71 TRIML2 TRIP12 TRIP6 TRMT9B TRPM3 TSC22D1 TSPAN5 TSTD1 TTF2 TTLL7 TUBB2A TUBB2B TUBG1 TXN2 TXNDC9 TYMS UBAP2L UBE2B UBE2C UBE2E3 UBE2K UBE2N UBE3D UBL5 UBL7 UBR3 UBR5 UBXN1 UCP2 UHMK1 UNC5C UNG UPF3A UQCR10 UQCRC1 UROS USP1 USP13 USP15 USP44 UTRN VAMP8 VASP VAT1 VAT1L VDAC3 VGLL3 VKORC1 VPS13C VPS25 VPS36 VPS41 VRTN VTCN1 VWA5A VWCE WASF1 WASF2 WASF3 WDR12 WDR18 WDR26 WDR27 WDR48 WFDC2 WFS1 WIPI2 WLS WNK1 WNT6 YIF1A YIPF3 YLPM1 YPEL3 YWHAG ZBTB16 ZBTB20 ZC2HC1A ZCCHC14 ZCRB1 ZEB2 ZFAND3 ZFHX3 ZFHX4 ZFP30 ZFP36L1 ZFP36L2 ZFR2 ZIC2 ZIC3 ZKSCAN1 ZMYND11 ZNF12 ZNF318 ZNF33B ZNF431 ZNF606 ZNF608 ZNF638 ZNF708 ZNF8 ZSWIM6

Column: 13059_2018_1426_MOESM10_ESM.xlsx-Sheet1-gene
Caption: H9. Top 20 differential genes are shown. Genes used are listed in Additional file **10**  Table S9. List of genes used in Fig. 7c for heatmap. (XLSX 44 kb)
Genes (445): AARS1 AASS ABHD12B ACBD6 ACO1 ACOT7 ACTA1 ACTC1 ACTG2 ACTN3 ACTR3 ADA ADAM19 ADCY2 ADH5 ADM AGAP3 AGPAT5 AIF1L AK4 ALCAM ALDH3A2 ALPL ANAPC13 ANKRD10 ANP32B ANXA2 ANXA5 ANXA7 AP1S2 AP2B1 APBB2 APELA ARHGEF7 ARID3B ARL3 ARPC5 ARSL ASH2L ASNS ASRGL1 ATG3 ATP6V1E1 B2M BAIAP2L1 BCAR1 BCAS4 BEX1 BID BNIP3 BOD1 BOD1L1 C1orf21 CA14 CAD CALM3 CAMKV CARHSP1 CARS2 CBR1 CCAR1 CCDC167 CCND1 CCND2 CCND3 CD74 CD9 CD99 CDH2 CDK6 CENPV CER1 CFAP95 CHAC1 CHCHD2 CHCHD3 CHCHD4 CHCHD6 CHGA CIAO2A CIMAP3 CKAP5 CLDN10 CLIP1 CMAS CMTM7 CNTNAP2 CORO2A COTL1 CPNE1 CPVL CRMP1 CRYM CSNK1E CSRP1 CTNNAL1 CTSB CUZD1 CYB5A CYB5R2 CYBA DBNDD1 DCPH1 DCTN5 DDR1 DDX39A DHX9 DLD DMD DMKN DNAJC15 DNAJC7 DNMT3L DPPA2 DPYSL2 DPYSL3 DRG1 DSC2 DSP DUSP23 DUSP6 EBPL EEF1E1 EIF1B EIF2AK4 EIF4A3 EMP2 EOMES EPHX3 ERP44 ERVH48-1 ETV4 EXOSC5 FAM107B FAM124A FASN FBLIM1 FECH FEZ1 FGF4 FGFBP3 FKBP1B FLNA FLT1 FNBP1L FNDC4 FOS FRAT2 FSD1 FST FSTL1 FZD5 GAL GDF3 GFPT2 GLRX GLUL GNG12 GNG4 GOLGA4 GOSR1 GPCPD1 GPR176 GPRC5B GPT2 GRTP1 GSS GSTM4 GSTO1 GULP1 GYG1 H1-1 H1-4 HACD1 HEBP2 HK1 HLA-A HLA-B HLA-C HLA-DQB1 HPGD ID1 IDO1 IMPDH1 ISG15 ITGAE ITM2B ITM2C ITPK1 ITPR2 IVNS1ABP JADE1 KCNQ2 KIF1A KLF6 KLHL23 KLHL7 KRT8 KRTCAP3 LAMB1 LAMC1 LBH LCK LCP1 LDOC1 LEFTY1 LEFTY2 LGALS3BP LHFPL2 LIMCH1 LIPA LITAF LRAT LRRC8A LRRFIP1 LTA4H LYPLA2 MACROH2A2 MAL2 MAP4 MBNL3 MCCC2 METTL22 METTL26 MIXL1 MKRN1 MLF1 MPST MRPL15 MRPS5 MRPS6 MRS2 MT-ND4L MT1E MT1F MT1H MT1M MTCH2 MYL6B MYSM1 NARF NCOA4 NDUFA10 NDUFA9 NDUFAF2 NDUFB5 NDUFV1 NECTIN2 NENF NETO2 NEU1 NFKBIA NHERF1 NINJ1 NLGN4X NLRP7 NME3 NMRK2 NODAL NQO1 NR2F6 NR6A1 NSD1 NSG1 NT5C3B NTHL1 NUDT15 OAT OBSL1 OCIAD2 ODC1 OLFM1 OLFML3 PCK2 PCLAF PDHA1 PDK1 PERP PFKL PGAP4 PGM1 PHGDH PIF1 PIH1D1 PIMREG PIPOX PLA2G4C PLAAT3 PLBD1 PLCXD1 PLEKHB2 PLIN2 PLPP2 PLSCR1 PMAIP1 PMEL PODXL POLR3G POU2F1 PPP1R3B PRPF38A PRTG PSME1 PTAR1 PTPRZ1 PYCARD PYM1 RAB18 RAB31 RAB34 RAB3C RABGAP1L RAD51C RAI14 RANBP2 RARRES2 RBM3 RBP1 RBPMS RBPMS2 RESF1 REST RGS5 RIPOR2 RMND1 RNASEH2C RNF220 RNF24 RNF5 RNF8 ROR1 RPL39L RRAS2 S100A10 S100A16 SALL2 SAT1 SCG3 SCG5 SCGB3A2 SDC2 SDCBP SDHD SEC31A SELENOM SERINC5 SERPINB9 SERPINE2 SFRP1 SFRP2 SHMT2 SIGMAR1 SIPA1L2 SLC16A2 SLC20A1 SLC25A11 SLC29A1 SLC33A2 SLC39A10 SLC39A14 SLC7A3 SLC7A8 SMARCA2 SMARCAD1 SMC2 SMIM10L2A SMYD2 SNX2 SNX3 SORBS2 SPART SPATC1L SPATS2L SPG7 SPP1 ST6GALNAC6 STMN3 STOM SUCLA2 SUCLG1 SYNE2 SYNE4 SYNGR1 SYNGR3 SYT1 TBC1D16 TBC1D23 TBXT TCEA1 TCF7L1 TDRP TET1 TFDP2 THY1 TIMP4 TLE1 TMEM106C TMEM41B TMEM47 TMEM98 TMPO TMSB15A TNNI3 TNNT1 TOP1MT TPD52 TPST2 TRIM26 TSC22D1 TSPAN4 TSPO TUBA4A TXN2 UBE2L6 UNC119 UPP1 UROD USP28 USP44 USP9X VAMP8 VIM VPS35 VRTN VSNL1 WARS1 WDHD1 WDR54 WFDC2 WSB1 YDJC ZBED11 ZDHHC19 ZFHX2 ZFR2 ZIC2 ZMPSTE24 ZNF106 ZNF146 ZNF486 ZNF600 ZNF649 ZNF675 ZNF875 ZSCAN10

Column: 13059_2018_1426_MOESM9_ESM.xlsx-Sheet1-cluster_1
Caption: PCA analysis of bulk RNA-seq shows the correlation of hPSCs with different states. Reset H**9**  Table S8. List of genes used in Fig. 6c for heatmap. (XLSX 12 kb)
Genes (46): AFF4 ARID1A ARID4B DNAJC1 EGR2 GLI3 HAND1 HES1 HES4 HOXA2 HOXB1 ID4 IRX3 JUN KDM5C KLF12 KLF3 LCORL MECP2 MEIS1 NFIX NR2F1 PAXBP1 PEG3 PIAS1 PKNOX2 PLAGL1 POU3F2 PRRX1 RFX2 RFX4 SMARCC2 SOX1 TCF12 TCF25 TFAP2B THRA TSHZ2 TULP4 VEZF1 ZBTB20 ZFP90 ZNF117 ZNF148 ZNF48 ZNF664

Column: 13059_2018_1426_MOESM9_ESM.xlsx-Sheet1-cluster_2
Caption: PCA analysis of bulk RNA-seq shows the correlation of hPSCs with different states. Reset H**9**  Table S8. List of genes used in Fig. 6c for heatmap. (XLSX 12 kb)
Genes (12): CREB3L1 EGR1 FEZF1 LHX4 MYCN NFATC4 OTX1 RAX RORA RXRA SIX3 ZHX1

Column: 13059_2018_1426_MOESM9_ESM.xlsx-Sheet1-cluster_3
Caption: PCA analysis of bulk RNA-seq shows the correlation of hPSCs with different states. Reset H**9**  Table S8. List of genes used in Fig. 6c for heatmap. (XLSX 12 kb)
Genes (23): ARID1B ARID5B BACH2 BAZ2B CASZ1 CUX1 EPAS1 HBP1 HOMEZ KDM5A MEF2C MNT PRDM2 RERE RFX3 SNAI2 SOX12 TCF4 TSC22D2 ZFHX4 ZFP36L1 ZNF512 ZSCAN18

Column: 13059_2018_1426_MOESM9_ESM.xlsx-Sheet1-cluster_4
Caption: PCA analysis of bulk RNA-seq shows the correlation of hPSCs with different states. Reset H**9**  Table S8. List of genes used in Fig. 6c for heatmap. (XLSX 12 kb)
Genes (31): ASH1L HOXB2 HSF2 ID2 ID3 LHX2 MECOM MEIS2 MSX1 MSX2 PAX3 PBX3 REPIN1 SALL1 SIX6 SMARCE1 SOX11 SOX2 SOX21 SOX5 SOX9 TEAD1 TFAP2A TSC22D1 ZBTB16 ZEB1 ZEB2 ZFHX3 ZKSCAN1 ZNF25 ZNF521

Column: 13059_2018_1426_MOESM9_ESM.xlsx-Sheet1-cluster_5
Caption: PCA analysis of bulk RNA-seq shows the correlation of hPSCs with different states. Reset H**9**  Table S8. List of genes used in Fig. 6c for heatmap. (XLSX 12 kb)
Genes (8): GTF2IRD1 MEIS3 NR6A1 RORB ZFHX2 ZIC2 ZIC5 ZNF358

Column: 13059_2018_1426_MOESM9_ESM.xlsx-Sheet1-cluster_6
Caption: PCA analysis of bulk RNA-seq shows the correlation of hPSCs with different states. Reset H**9**  Table S8. List of genes used in Fig. 6c for heatmap. (XLSX 12 kb)
Genes (11): ALX1 BCL11A HMGB3 PRDM14 REST SALL3 ZNF350 ZNF613 ZNF649 ZNF675 ZNF875

Column: 13059_2018_1426_MOESM9_ESM.xlsx-Sheet1-cluster_7
Caption: PCA analysis of bulk RNA-seq shows the correlation of hPSCs with different states. Reset H**9**  Table S8. List of genes used in Fig. 6c for heatmap. (XLSX 12 kb)
Genes (8): DMBX1 FOS HMGB2 LHX5 LMX1A MAF NPAS2 PAX6

Column: 13059_2018_1426_MOESM9_ESM.xlsx-Sheet1-cluster_8
Caption: PCA analysis of bulk RNA-seq shows the correlation of hPSCs with different states. Reset H**9**  Table S8. List of genes used in Fig. 6c for heatmap. (XLSX 12 kb)
Genes (25): CDX1 CDX4 EOMES ETS2 FOXA2 GATA6 GSC MIXL1 MYC NANOG NR5A2 PITX2 SP5 TBX22 TBXT VENTX ZNF486 ZNF525 ZNF534 ZNF552 ZNF578 ZNF600 ZNF695 ZNF879 ZNF90

Column: 13059_2018_1426_MOESM9_ESM.xlsx-Sheet1-cluster_9
Caption: PCA analysis of bulk RNA-seq shows the correlation of hPSCs with different states. Reset H**9**  Table S8. List of genes used in Fig. 6c for heatmap. (XLSX 12 kb)
Genes (15): CEBPZ ETV4 ETV5 HEY2 LITAF OVOL2 POU5F1 TERF1 ZFP42 ZNF296 ZNF398 ZNF488 ZNF770 ZSCAN10 ZSCAN2
